Paper: PMC6367568
Gene lists read by software from the paper's tables and supplementary files (Rummagene). Names were converted to human gene symbols, whatever the organism studied; row order is not kept.

Column: mmc6.xlsx-ABIS-Seq-Gene_symbol
Caption: of the nine classifications to obtain a unique well-performing cell type classification for deconvolution (**Table S5**)  Table S5. Well-Conditioned Signature Matrices for RNA-Seq (ABIS-Seq) and Microarray (ABIS-Microarray) Deconvolution, Related to Figures 6 and S8 and STAR MethodsIt also includes the target quintiles to normalize PBMC microarray samples (only the genes which constitute the ABIS-Microarray signature matrix)
Genes (829): RBM24 TRIM49D2 KLF1 CORO2B SHB SREBF1 EPX EDAR CYP2E1 SLC45A4 TIMP3 CRACD L1TD1 ANGPTL1 LRRN3 SLC16A10 PODN OR14L1 NCR1 NEURL1 F13A1 SLC7A3 STEAP1B KCNG1 NCR3 CDH23 ERG CNN3 CNR1 C3orf80 SLC1A7 EPAS1 LTBP3 SHROOM1 OR6K3 DSC1 ALPL TMEM108 GASK1B SPON2 KIR2DS4 GLDC KIF19 CLEC4C DNTT MERTK TOGARAM2 CCR4 UGT2B11 CCL5 ANXA3 PLAGL2 CR2 KIRREL3 DYNLT5 CD40 PLAAT2 ANKRD31 NDRG2 TMIGD2 ZNF385D NEFL TM4SF1 GNPTAB GPBAR1 RRAS MGAM2 ASPNAT KIR3DL2 CLCN4 AADAT LAYN AK5 SEMA4B COL5A3 NIBAN2 KLRB1 CD177 PTCRA IGLL1 CAV2 CD40LG SLC24A4 PDCD1 ARHGEF10L CRIP3 DCHS1 PNOC IL4 REG4 EPHB6 TIMD4 CTLA4 CALML4 PCDH9 RAB7B LMO7 ITGB8 COBLL1 CASP5 CD72 RIN2 RHOBTB3 PHEX TMEM171 CD160 MS4A14 TNFRSF21 IDO1 SLC17A3 IL1R2 KCNJ15 NYNRIN TLR10 PZP STYK1 RNASE4 FEZ1 FREM1 IL4I1 AOC2 SMIM24 RBM11 WNT7A IL31RA PLAG1 ROBO4 DAB2IP BHLHA15 PTPRM MXRA8 TDRD6 LUM MCEMP1 GPRC5D CROCC2 MYOZ3 RASD1 PTGFRN PCYT1B PLVAP PGLYRP1 TBC1D31 TXNDC5 DNAH8 IGFBP4 MME CACNA1E HAPLN3 RALGDS EBF1 THSD7A MAP3K20 SSTR3 KCTD12 TNIP3 CSNK1A1L GUCY2D TMTC2 THEM5 TMEM176B MLF1 ENPP3 OXCT2 ST6GAL2 EPHA2 SLFN13 RAPGEF5 EPHA1 PCSK6 GPR20 KCNIP3 EPHX2 REN FYCO1 COCH TTC39A CST7 FSD1 PLLP ADPRM GTF3C1 CD1E FAM111B COLGALT2 TRIM51 CLEC6A BOLA2B HPSE PPM1J GSDME SERTAD3 ZNF391 RTN1 ITLN1 CA6 LAMP5 FRAT2 CPNE5 KLRC1 MS4A1 TTC16 CNTNAP2 PID1 CACNG8 SDS ICOSLG TSHZ2 CD34 MS4A4A ASGR1 ISM1 LTK HOXA3 ZMAT4 ANO5 TPM2 CTTNBP2NL PI3 SIGLEC1 KRT23 TSPOAP1 CD8B2 FCRL2 CCDC149 CD248 VMO1 PALD1 BMP3 CTAGE9 FAT4 LRP1 CUX2 SHTN1 NTNG1 MPP3 DOK7 LRG1 HSD11B1 PHACTR2 WNT16 LIX1 DRC11 TCL1B TSPAN18 NMUR1 ACP3 CLEC9A STAB1 IGF1 MGAM SRPX GAL3ST4 SCML1 PPP1R17 PRSS2 TRABD2A SNX30 HSD3B7 MAN1C1 CERK CRISPLD1 APBB2 MRC1 DNAJC5B CLEC4D HTR1F TAS1R3 COBL PRLR ERBB2 ZBTB16 CLC LGALS9B IKZF2 ZBTB8A ZDHHC11B PDK4 BLK CD300E CYP46A1 EGFL7 PTCH1 TNFRSF8 CES1 TGM3 CIMAP2 CAVIN1 UNC13C PATL2 ME1 CYP1B1 CCNA1 SPRED1 DGKK MPL TBC1D8 PLEKHG1 TCF7L2 ADAMTS5 OSGIN1 INPP4B PTX4 CYP11A1 MSLN DSE KLF4 GOLGA8N LAG3 MYBPC2 TBKBP1 DBNDD1 CMTM2 WHRN LILRA4 FHIT DNAH6 AP2A1 SASH1 KIR2DL3 HOMER3 TRIM64B CRHBP ILDR1 MYO6 KLRF1 CCNJL SH2D1B NTN4 EPHB3 CYB5R2 ZDHHC18 CTSL GZMH CHI3L1 MYOF ARHGEF4 CD22 FOLR2 RHPN1 SYN3 KIF21A GPA33 DSG3 NOG HKDC1 RGS17 KNDC1 TNFRSF10C PRSS35 OSBPL10 PRSS23 PDE3A KCNK10 OR2A4 CXCL1 MAFB GNA14 PI16 NRBF2 TMTC1 RAP2A ZNF365 PLPP5 ENC1 ROBO1 ABHD17A TPPP3 SOX5 KLHDC7A MAML2 CCSER1 MYO7A CYP24A1 AGBL3 ADTRP SLC2A9 LINGO2 MANSC1 CBX2 SDC1 KREMEN1 FBLN7 SORCS3 SCART1 CD14 ADAM12 ZNF80 PPFIA4 CD8A MS4A7 OR6N2 CTNNA2 TUBB4A PGAP4 ACER1 HLA-DOB ATP1A3 CYP2J2 NRG1 PTGER3 LRRC4 CD33 XKRX DTNA HRK MYBL1 PTPRK HAVCR1 LEKR1 NAIP DPEP1 CPM CNTN4 KIR3DL1 FCRL5 ELOVL4 SSPN AK8 TFPI PLXDC1 SFTPD MSR1 PCSK5 POU2AF1 KLRK1 PLPPR4 RGS1 CRYM CRTAM COL19A1 RNF214 CXCR6 P3H2 PJVK CLDN7 LGALS2 SLC12A3 TACSTD2 PDE9A SMIM5 SNX29 KLRC4-KLRK1 SDSL KRT5 KCNA5 LPAR1 ARK2C CD8B PROM1 TNFRSF13B COL13A1 RXFP1 KIR2DL1 DPP4 OXNAD1 S100B USP13 LRP4 TNFRSF13C SERPINE1 SLC35F3 ITGA1 FOXP3 GNAL DSC2 ZNF366 SYNPO DKK2 CD24 ARVCF HEATR9 ZNF860 SLC7A11 SLC4A10 KCNMB1 CIROZ UBD LRRC36 MMP17 UGT8 SGCD MMP28 TPRG1 FAM20C MYCT1 CDK14 NETO1 CTSV ZNF556 LRP1B SMARCD3 MACROD2 SYT17 MARVELD1 CPXM1 SCARA5 CDK2AP1 SMPD3 SPTSSB ABCB1 ARSJ ZNF683 ZFAT C1QC ADAMTS1 HPCAL4 TAPT1 CD19 SCT FLT4 TECPR2 KLK1 FZD2 TMEM176A SYTL4 FCGBP SNX22 CHMP7 CA4 RGS13 NAA16 DSEL AKAP12 HTR7 C10orf105 OR2I1 EPS8 ASIC1 SNAI1 C1QA SARDH RCAN2 GPR27 KCNH7 DUSP16 EMID1 FCRL1 AGAP1 LGR6 FAM221B PDGFRB P2RX6 AIM2 IDO2 CLEC5A SGMS2 BEND6 PDZRN3 CADM1 CPNE7 TMIE PLA2G7 ASGR2 COLQ TNFRSF17 DCANP1 TMEM150B EPHX4 ZBTB32 ANKRD55 ELL3 DYTN CD93 SEC14L2 MTMR11 MAL ENHO SLC8A3 BANK1 LGALS12 GALNT18 RALGPS2 ZNF703 ST6GALNAC1 FCRLA SCHIP1 TTC38 PTPRS FKBP10 ZNF318 LRRC43 NRCAM ID1 PKIB FPR3 PHETA1 BTNL8 ROR2 NID1 TRIM64 HBEGF CYP27A1 KLHL33 TBC1D2 SIGLEC15 COL4A3 JAKMIP1 CD163 SRPX2 GLB1L2 VCAN CD200 CACNA2D3 IL12RB2 IL6ST FAAH2 RORC SERPINF1 SEZ6L DTHD1 NRP1 SHD CARMIL3 CYTL1 PLPP2 KLRC3 SYNM SFRP5 AP3M2 MAMDC2 SLPI OTX1 RAB6B CD28 PRKCA TCN2 OLFML2B KRT81 RFESD B3GALT2 SERTAD1 TNFRSF4 TCL1A RGMB LARGE1 GFPT2 VSIG4 CKB PLEKHG7 CLEC10A PRRG4 MPP2 C1QB FAM153A FBLN5 MTUS1 VPREB3 KLHL4 CALN1 FBN2 SLCO4C1 CDKN1C STEAP4 IFNG MAP1A CCDC175 UNC45B CD200R1L KIR2DL4 CD1B KCNH8 APBA1 GPR68 OR6N1 TCTN1 CAV1 SLAMF8 ANKRD34B CD79A KIAA1217 BMX KRT73 DNASE1L3 DKK3 C2 CEP41 FYN MIXL1 IL23R CYP2S1 HOXA7 PLEKHA7 MSC NKAIN2 SCAMP5 PAX5 LCN10 UPK3A SLC9C2 TCN1 CCDC191 NECAB2 EREG PTGDR CLEC17A TSPAN15 CYYR1 SOAT2 FXYD6 CLIC2 NCR3LG1 GRIP1 MMP9 KRT72 VEGFA LONRF3 IL33R TEX101 FMNL2 BNC2 GOLM1 TFCP2L1 LYPD2 CCN2 DNAI3 KCNK6 GZMK ABCC3 COL6A3 SH2D1A RETREG1 CACHD1 PDGFD GPR39 TCEA3 NPTX2 RXFP2 SORBS2 GLIS3 C8G SLAMF6 MRAS PLOD2 HMGA2 MYO1B NPAS2 NCAM1 KCNK13 COL4A4 KLRC2 MGST1 B3GNT7 ICOS TENM1 AXIN2 LDB2 COL6A2 GFOD1 CD207 EBI3 PROC SLC37A2 CYP4F3 PRKAR1B MMP2 GCSAML FAM177B PLXNA4 LYNX1 MROH9 PLEKHH2 IL17RE ZNF563 OSCAR DPYSL3 MPDZ KY CXCL6 FIBCD1 GLYATL1B COL26A1 NOSIP CYTH3 KCNK1 SYBU HTR1B EHD3 TIGIT CFH PAPSS2 CD1C TSPAN6 S1PR3 SLC38A11 MDGA2 PDK1 KIAA1671 TRIM49D1 NT5E HSBP1L1 KLRC4 HRH4 DIXDC1 LOXL3 RNF157 CSF1R FCER2 CACNA2D2 CD36 KIF5C CCR5 FASLG PRKN ABCB4 CHL1 CDC42EP1 GPRC5B RPH3A SLC46A2 NELL2 SULT1C4 FLT3 CYB561 PXYLP1 BAALC CD1D ALS2CL ERRFI1 HOXA6 ZMYND15 PLPP3 ADAM23 LGALS9C MVB12B EHF CDS1 VIT XCL2

Column: mmc6.xlsx-ABIS-Microarray-Gene_Symbol
Genes (807): DRC2 GRAMD1B SAV1 SSX2IP MS4A4A TNFSF4 GIMAP5 PDZD8 CD40LG ABHD5 BEND5 BAIAP3 IL5RA ADAM15 S1PR5 MTHFD2L STEAP4 SOCS2 SSPN SLC38A5 LEF1 RCAN3 TCF7L2 PNOC TCL1A XBP1 SYN3 LPAR5 ABCC3 C1orf54 FBLN5 TNFSF11 APP BACH2 CA1 SLC8A1 FAAH TATDN3 CD300C TRPM2 FLT4 ASPHD2 CD8B CD27 DGKA WFS1 ZNF69 MYB COCH VPREB3 DSC2 SPINK2 PLA2G7 CNRIP1 CLEC17A B3GAT1 UBN1 MYBL1 CHST2 CD34 PDIA5 RPH3AL MFGE8 ADAMTSL4 LIN7A ATG9B ANGPT1 LAG3 ODF2L KDM5B FRAT2 TSPAN5 SLC26A8 SLC45A4 PDIA4 PLXNB2 MS4A7 THSD7A GPM6B CD38 YPEL1 EPHA1 TNFRSF4 HCST HAPLN3 CACNA2D3 GNS MVD CACNA1D MATN2 FFAR2 EEF2K RORC DUSP3 P2RY14 CCDC50 KRT81 FAM241B F2RL1 HIGD1A CRELD2 CXCR6 SESN1 CD2 MAN1C1 PADI2 NOPCHAP1 SLAMF8 FBLN2 SERPINF1 CMC1 CFH SCCPDH FAM153A CCR7 EPB41L3 COLQ MICAL2 SLC1A4 CLMB CRISPLD2 USP13 BTLA RNF103 ACP5 SNX29 PTPRK PLEKHA7 CD226 KLRD1 AQP9 SHE CEACAM3 KRT23 ALS2CL GOLM1 CYP2S1 AURKB FCRL6 STAB1 CD9 IGFBP4 ZNF860 GUCY1A1 KIR3DL1 SYTL2 TRO GFI1B CSGALNACT1 PRR5 KLRF1 FAM156B SERTAD1 CFAP92 POU2AF1 ZMAT4 TPM2 MSR1 CLEC11A CD200 KCTD12 DBNDD1 ADM PITPNM2 PTPN12 KIR2DL3 DGAT2 AIM2 CAPN12 GPRASP1 LYPD3 OSBPL5 SEC11C DSN1 DYNC2LI1 PHC2 CTLA4 RFESD CES1 KCNMB1 VEGFB KAT2A PBX4 S100A12 ATP8B2 SATB1 CLEC10A CHPF NLK PLCD1 ARHGAP8 CPM PPFIBP1 ARVCF LDLRAP1 SETBP1 PDE3B CD79B ZNF662 EXTL2 POLB LGMN CHAF1A GMPPB DLG5 ITGA6 TXNDC11 CLEC4E DMXL2 TJP3 LRG1 CCNA1 C19orf38 STEAP3 DOK7 PDGFRB TCF7 CRIP2 GEN1 EAF2 ANXA3 SLC7A8 LOXL3 SH2D1B CDH9 TNK1 IL4I1 IL33R DUSP16 KPTN CSF1R CYP4F3 KCNN4 INPP5A CRHBP BTN2A2 TFR2 SLC15A2 GPRC5D CR2 NLN CPXM1 ABCB9 NT5DC2 P2RY6 OSBPL10 TTC16 PHACTR2 CYP7B1 PNPLA1 IL1R2 UGT8 ITGA2B TBX21 GPA33 GSDME SH2B3 TRIP10 PI3 COL19A1 SIGLEC7 KCNK6 PI16 MEIS1 TNFRSF13B DKK3 KLRC3 ITM2A MGAM SLC22A4 TEX2 SCARB1 ABCC4 CTNND1 TTYH3 TBC1D2 CD3D PLXNA4 PPP1R14A ASRGL1 TCTN1 CLCN5 SIGLEC1 ME1 EEIG1 KLF4 SLC9A7 CNKSR1 CAV2 FYCO1 MME FSCN1 CDC20 VAV2 MAN1A1 CACNB2 SPATS2 SCML4 APBB1 HYAL3 CD163 IRAK2 ZBTB16 MAK BANK1 SNX22 TST CCDC125 TMEM164 FAM177B ST3GAL2 ADAMTS6 ZDHHC18 MARCO FAAH2 FKBP15 EMP1 CD96 DCN GPSM2 STMN3 CD22 NCR3 SLC24A4 FGD4 KLRB1 TUBB1 ALPL GNPTAB SIPA1L3 PAPSS1 NIPAL2 ADAM28 CD81 IL18RAP EPDR1 ANKS1A SWAP70 SGMS2 SLC7A7 PTPRS PIK3IP1 IL4 TCN2 ZFYVE28 RBM11 AK5 MS4A2 MMP9 KIR2DL1 PTCH1 P2RY2 SLPI FPR2 BCAS4 PTGER3 TLR10 TSPAN15 NCAM1 PRAM1 INPP4B ERBB2 PLK2 RCC2 GLT1D1 ASGR2 C1orf21 MINPP1 NR1D1 FLT3LG DTNA CXCL10 RAB11FIP5 PLTP CD33 GAA COBLL1 CMTM2 GFOD1 GSTA4 MANEA PROM1 GPRIN3 RNF157 QTMAN DYSF CDYL EPHB1 MAP1LC3A PGLYRP1 SLC44A1 TTC38 APBA2 TM4SF19 UAP1 GZMM CD300E PTGIR TSC22D1 CD5 GAS6 LMO7 PLEKHB1 PLCB1 PLCG1 SPON2 DPP4 PPFIA4 EPB41L4A TBC1D8 PLAGL2 UBASH3A RARG EGFL7 CPNE2 MS4A3 KRT72 LYPD6B LTK LILRB4 KLRC2 SPOCK2 MYBL2 ADAP2 SORT1 FAM124B AK1 ADCY4 KCNIP2 SNX30 ZC3H12D SLC47A1 TRIO CERK CPA3 CCR9 ACSL1 DNASE1L3 TMEM53 ABHD15 NLRC4 CTBP2 TFEC ELOVL6 CEP78 S100P GNAL SORBS2 UBE2J1 SLC39A3 GZMK SLCO4C1 NRP1 PDLIM5 RAB13 PHETA1 CD1D LCN12 B4GALT5 EPAS1 AXIN2 FCRL5 LMBRD2 MAL TEX9 CARD9 ZNF563 AKAP12 AFF3 ARL6IP6 NFKBIE SERINC5 TCN1 SRGAP3 ELL3 SERPINE2 PDK4 IRAK3 PLAG1 FKBP11 ENPP3 SDSL IGF2BP2 TNFAIP6 PIK3R1 TRAF4 RPH3A TRAT1 NOTCH4 KLF8 OSCAR EGLN1 CAMK4 BCAT1 KCNK17 PAWR SLC48A1 PTGDS FASLG ABTB3 SOX4 LIPN CCNB2 LAMC1 MATK LILRA4 DIPK1B SIRPG PDGFB DPPA4 GDPD3 FGFBP2 LIME1 ALDH1A1 QPRT FBXO10 TMEM204 MPO ALS2 RGMB DERL3 PSAT1 ACP3 PDLIM1 ACSL6 PHLDA1 SEC61B PID1 ANO9 FHIT PLD1 SLFN13 VIPR1 SUSD3 ZAP70 LRRN3 TK1 CHN1 SLC10A3 PLIN5 PRICKLE1 PACSIN1 XCR1 ZNF318 PKIA LMNA RIN2 ZNF385D SEMA4B FBP1 RORA PRKCA OXNAD1 TNFRSF10C ZWINT JAM3 HIPK2 SCML1 SRM MAGEE1 GRIP1 VSIG4 DSE CDK6 EOMES ZNF821 GNA14 RHOBTB3 HMOX1 NMUR1 PRSS23 IL1R1 HOOK1 PDK1 KCTD5 CTSZ H3C4 ATP13A2 LEKR1 CNTNAP2 TPPP3 CXCR1 PARM1 ZBTB32 LILRA5 PLLP PDCD1 NKG7 NT5E RNF220 HOXA9 CNP SERP2 PCSK5 COL9A2 ARHGAP22 LGALS2 SP140 NOSIP THEM4 TSPAN33 IL6 UGT2B11 OSBPL1A CD200R1L SERPINA1 ELOVL4 MS4A14 SNX25 IL4R GK5 MEGF9 SLC6A12 PKIG SCD ST6GALNAC2 TXNDC5 TEX101 PPP1R3B GATA1 CLINT1 CRTAM CA4 SECTM1 USP49 CENPK CD180 LGR6 TAPT1 SERPINB2 TMEM156 NIBAN3 FCGBP PLXDC1 GAL3ST4 ALDH3B1 UPK3A ICOSLG TRPM6 PNPLA7 PMM2 GPBAR1 CYP11A1 DAB2 BCL11B SMPDL3A KIT ERLIN1 BCL7A KIR2DL4 RAPGEF6 NRBF2 NLRP7 TTC21A SPARC HBEGF FLVCR2 ABCB4 CCNJL TFEB CLIC2 STAP1 ZNF667 ICA1 TMEM176B FPR3 SLC38A11 LAPTM4B PERP BLVRB MSRB3 WNT10B ZNF683 FSD1 CD72 GK FHL2 ZDHHC17 SCGB3A2 SLC45A3 HLA-DOB MIB2 PAK6 CHI3L1 L3MBTL4 ST6GALNAC4 ABTB1 NDRG2 CXCR5 NLRP2 ENPP5 GRAP NELL2 TNFRSF21 ITSN1 KCNJ15 RRBP1 CD1E AP3M2 PTGDR KCNH8 ARHGEF10L SLC25A4 SLAMF1 CLEC4C CALD1 KIF5C ITGB1 POFUT4 SLC29A3 NT5M PROK2 SLC7A5 SELENBP1 NEIL1 SPCS1 TCL1B SLC2A5 SKAP1 LHFPL2 CD248 CPNE5 ITK KMO CXCL1 WNT16 IDO1 CAPN5 CA6 TNFRSF25 ORM1 MAFB GATA2 PPFIBP2 PPM1J FCER2 EPHX2 PEA15 CYP4F12 CRIP3 MARVELD1 VSIG1 CACNA2D4 TSPAN13 DENND5B RTN1 RBPMS CORO6 CCR3 CIDEB TC2N VIPR2 SDF2L1 HOXA10 PAPSS2 RP9 MYOF PCDH9 C2 ARHGAP24 ARMCX1 SCAMP5 PLB1 TMEM86A CLN8 LGALS3BP SPINT1 GPR84 SYNGR1 SPNS3 KRT73 PLEKHF1 KLRG1 KIR3DL2 CD160 ALAS1 TCEA3 MYO1D RETREG1 ZCCHC7 PLEKHA2 GSTM3 FYN HEATR5A CCR4 IL32 UGCG SLC31A2 SLC31A1 AKTIP TNFRSF8 CALML4 ADAM12 TMIGD2 PVR LRP1 SLC46A2 EPB41L2 CNN3 EHD3 PDGFD KCNJ2 CYTH3 FADS3 TNFRSF17 RGS10 OBSCN

Column: mmc4.xlsx-DEG_modules-Gene_name
Caption: expression analysis (STAR Methods; Table S2). The heatmap of DEGs (Figures 3 and S3; **Table S3**)  Table S3. Gene Modules and Functional Enrichments Analysis, Related to Figures 3 and S3–S5 and STAR Methods
Genes (1092): TREM1 TFPI INPP4B PDGFD EPHB1 TEX101 LIPN ITGAX CD1D LINGO2 ATP1B1 AIF1 WNT16 RNASE2 KCNK5 RHOB RASGRP4 KRT5 SCN9A KCNE1 PTGDR2 NCAM1 MAP7 SIGLEC9 ELOVL7 DOCK4 ENHO ANKRD55 SCIMP FPR2 FPR3 CKB TCL1A CREB5 FCGR1A LARGE1 MGST1 SULT1C4 CDO1 TIFAB SPTA1 DPP4 IER3 ROPN1L LRRN3 COL19A1 LPCAT2 CCR1 SRPX CCL20 PDCD1 NKAIN2 PROC DKK3 CLEC4C LYPD6B KIRREL3 SH3BGRL2 G0S2 ADGRE3 PPP1R14B SLC45A4 CYP2S1 IDO1 NCR1 CLCN5 FCGR2C SERPINF2 KLF1 EFHC2 IGF2BP2 CD177 CDK2AP1 TMEM204 CACNA1E BACE2 ALDH1A2 CD5 KLF4 KRT72 RUBCNL TBX21 VPREB3 SLC37A2 LAMP5 UBD GPR27 FAAH SLC45A3 CNR2 BEX3 KRT23 CSF1R SIRPA MRC1 ZNF334 TMEM164 PDK4 MEGF9 CAV2 SLC41A2 KCTD12 PKIB CEACAM3 BLK CCDC183 CLEC11A FAM177B TSPAN15 SLC23A1 PDGFRB PLAAT5 PLXDC2 RASGRF2 CD1B CXCL2 UGT2B11 LILRA2 GASK1B HTR1F CXCR1 MYO7B TDRD9 CMTM2 CD83 RBM47 MAMDC2 BHLHA15 LOC102724971 B3GNT5 SYBU FBLN7 ADGRG3 EGLN3 BCL3 TMEM171 SERPING1 PLEKHG7 PRSS23 LRP12 GRIP1 GPM6B CYTL1 HGF CRACD PADI4 TM4SF1 CORO6 MYO5C MSR1 KIT MANSC1 SLC15A3 NRIP3 DLC1 TNFSF11 CXCL6 NUDT10 LOXL3 SLC31A2 CALHM6 PLAAT2 CHRM3 LPAR1 DNTT TM4SF19 AOC2 RNASE4 PRSS2 S1PR5 SH3BP4 ROBO3 GAB2 PROK2 NFIL3 HSD3B7 EMID1 CHST13 S100B LAG3 FSCN1 CMBL ABHD12B SCML2 IL18 SIGLEC1 HOXA5 PHOSPHO1 SCARF1 CYP7B1 SLC9C2 ARMCX1 HPGDS CARD9 NAALADL2 PKHD1L1 RAB32 MERTK CCNA1 PADI2 CD19 RFX8 KRT86 SPINK2 THBD OR52K2 CPVL SCD MARCKS PRKCQ PTPN13 CYYR1 L1TD1 LRRC70 FHIP1A NOTCH4 CCNJL KCNE3 GNG7 TRIM49D1 ITGB8 SHD RTKN ST3GAL6 FAM81A GPR84 SERP2 PMP22 RASSF4 CPNE7 LILRA1 CLIC3 ELAPOR1 SHTN1 SPI1 ENPP2 CES1 CD33 PTGS2 PI3 LAMB2 NT5DC4 P2RY13 BEND6 RAB31 SLC18A2 PCDH9 GNAI1 BCL11B SFTPD AXL RASD1 RTN1 CD300LF TRABD2A CCR4 LILRB4 DNAJC5B DPYSL3 GPR20 ATF3 CEBPB RAB13 BATF3 VDR KLHDC7A LILRA4 ADGRE1 BCAT1 KCNJ2 OR14L1 CSTA IL13RA1 SPNS3 RNF144B EEF2K FXYD6 ZNF831 RAB20 P2RY6 CLEC12A HOXA9 SCGB3A2 IL1RN PNPLA1 BTBD3 CRHBP CD36 PIK3R6 TAS1R3 NLK VSTM1 PFKFB4 SLC22A4 VSIG4 OR2A7 ABCB4 CPNE5 SDC1 VMO1 TIE1 LRRC26 SDR16C5 DPY19L2 DAB2 SMIM5 OSCAR ZNF185 CSF2RA DEPTOR STON2 MALRD1 OSR2 NELL2 SLC8A3 P2RY2 IL1R2 MZB1 MMP28 LEKR1 ELL3 CD28 EPDR1 ST8SIA6 ST6GALNAC2 AQP9 SLC7A8 SIGLEC14 CACNA2D3 QPCT SLITRK4 SIGLEC5 SOX4 ANPEP MMP2 PLVAP PDGFC ENPP5 LRRK2 FRY AKR1C3 CAMK1 LYNX1 DERL3 PPP1R17 PROM1 DHRS9 KCNA5 SLC38A11 ACP3 HRH2 HPCAL4 TICAM2 SSPN TMEM98 ZNF711 CDKN1A CLEC9A NTRK1 LARGE2 MTMR11 MBOAT2 NPR3 CHAD MGAM CYP27A1 DBNDD1 NPTX2 DPPA4 DYTN GATA1 SORBS2 H1-0 SERPINB2 POU2AF1 DNASE1L3 B3GNT8 SOCS1 KY PTH2R KIR2DS4 STX11 FADS2 STAP1 HEMGN CLEC6A EBI3 CELSR1 KCNIP3 KLRF1 C5AR2 FCGR3B GPRC5C SEMA3C CFH LGALS9C NR4A1 SLC4A10 CAV1 TTLL7 NLRP3 CFD ARHGEF40 TPSAB1 IL6 XK DSG3 MCTP1 ADAMTS1 PPFIA4 MFAP4 SMAD1 C2 MGLL PTGDR SLC43A2 LILRB2 DTHD1 CTSV MS4A4E CD300C MPIG6B SIGLEC12 AREG MARCO MYBPH SLC24A4 TNFRSF8 CD34 MFAP3L PRG2 CDA TRAT1 MFSD2A UBE2E2 FCGR2A MSRB3 IL1R1 NT5M JAKMIP1 ARAP3 APBA2 F2RL1 DYSF PTAFR RXFP2 TRIP10 PTK7 MGST2 S100A12 SEMA4A MS4A1 DGAT2 CD24 ICOS GNA15 HOXA7 SIGLEC10 DSC1 AZIN2 ANGPT1 MYCL PNOC IL5RA C1QC IGFBP3 PBX4 CLEC10A MTURN CUEDC1 SCCPDH OBSL1 COL24A1 TXNRD3 FGFR2 ALDH1A1 CD93 OSBPL10 ST6GALNAC1 COCH PTX3 TCEA3 CDC42BPA EFNA1 RUSC2 CYP1B1 LILRB3 SCT PLOD2 SLC4A3 RORC LHFPL6 CTSL BTNL8 SH3RF1 E2F5 GPBAR1 PRXL2A OLFML2B CAVIN1 SYCP2L P2RX1 SASH1 PCDHGC3 CSF1 TTYH3 AK8 UBASH3A FEZ1 STX3 CBX2 DOCK1 CYP11A1 DEPP1 S100P GLYATL1B TNFRSF21 C9orf43 CXCL10 EPAS1 OR6N1 PILRA THSD7A EOMES ADGRG6 MCEMP1 SCARB1 SLC1A7 NREP SGMS2 ANGPTL1 IL3RA RXFP1 CRISPLD1 SCHIP1 LGALSL OSBPL1A ZNF608 ITGB3 LEF1 INKA1 ZNF860 PLCB4 PAPSS2 SEZ6L HMGA2 ZNF474 CDC20 TSHR CHRFAM7A HAL TNFRSF17 HOXA10 DRC2 TSPAN1 NECAB2 MAL SCN3A TNFSF13B LAPTM4B FCRLA ALAS2 CROCC2 PRSS35 IGL FBN1 CDH9 TNFRSF10C LRRC25 KIR3DL2 CD160 CDC42EP4 SPHK1 DYNLT5 ATP8B4 WDFY3 DGKG ARPP21 CRACR2B COL4A3 VNN1 KLK1 SEMA5A SIRPB1 RGS18 TSC22D1 MYOF TNFSF4 IL17RB NMUR1 PLA2G7 CLEC4E SLAMF8 MPO PPL GAS6 KLF5 LRG1 PACSIN1 KIR3DL1 CDCP1 TGFBI FAM221B OR2A4 SMPDL3A ANXA3 GCNT4 MED12L CASS4 ALDH2 SLC35F3 HBD ZNF462 PEAK3 FCRL2 C19orf38 KRT73 ASRGL1 SWAP70 KHDRBS2 KIR2DL4 RFLNB CLEC12B APOBEC3A FNBP1L OSGIN1 IL4 AMIGO3 ZMAT4 IFNG KCNK10 PLSCR4 HLX TNFRSF13B REPS2 FBLN2 KLRC4 RYR3 COL26A1 OR6K3 RTKN2 CLEC7A MAGED4 HMOX1 MXRA8 WDR49 SELENOP FCER2 MEIS1 CMKLR1 CXCL3 CYP46A1 TMEM255B ZNF521 SERPINE1 CPPED1 SEMA7A TLR8 SPTSSB MPL CHI3L1 KLRC2 TRO PALD1 MMP9 C1QB PI16 LCN10 TAL1 TTC39A MMRN1 OR6N2 DYRK3 TXNDC5 BST1 PPM1H SYT17 RCAN2 IL33R TNFAIP2 NYNRIN GPR34 IGLL1 TEKT2 LTK GPRC5D ERG LOX CST3 HRH4 MS4A4A LRP1 CD22 TCEAL9 AKAP12 TIMP3 DSC2 PYGL S1PR3 KCNG1 LGALS12 COBLL1 CD79A CCL3 MAFB ERLN TRIM49D2 DNMT3B ARHGEF10L SIRPD KLHL33 REG4 LGR6 ITLN1 CPXM1 VEGFB IGLL5 MDK PLB1 CYP4F12 FOXP3 GNA14 VCAN SPTBN2 MAP1A HSPG2 TRIM64B ABO HOXA3 HBEGF TPSD1 ADTRP FAAH2 HS3ST1 LILRA6 RBP7 MS4A14 DMXL2 DIPK1B RIN2 B4GALT6 ICA1 PLAUR KLRC3 SIRPB2 PTPRS ARVCF ARHGEF17 GALNT14 FAM124B KCNH8 F2R GPR171 GDPD3 LGALS2 NLRP6 ALDH3B1 FRAT2 PTGS1 SLC8A1 BNC2 MOXD1 CD200R1L RGS13 ZNF385A CD248 EREG YES1 H2BC18 CDKN1C AEBP1 SRPX2 ERBB2 IL23R NEFL C1orf21 KLHL14 STEAP1B KIR2DL1 KRT81 LMO2 GLOD5 KEL HAPLN3 ALS2 GRAMD1C APOBEC3B TFR2 GPAT3 RALGPS2 HSPA6 OXER1 ASGR2 PIP5K1B C1QA BMX TSPAN13 SPMIP5 HCAR3 SVOPL PLXNB2 LGALS9B BASP1 PRAM1 CD300LB COLGALT2 CLMN SCAMP5 GUCY1B1 TNFRSF25 FANK1 LY96 NDN IL12RB2 CYP4F3 EPS8 TNFRSF4 CRIP3 S100Z FOLR3 GGTA1 PLPPR2 TLR6 EMP1 TRPM2 LIN7A P3H2 CD40LG MYB SMIM24 CHST15 ORM1 CLEC4F TRIM51 ADAM23 NSUN7 HOXA6 NRP1 NFAM1 TLR2 TPPP3 SLC2A5 CXCR2 BATF2 PRKG2 ZDHHC11B CD9 CTLA4 CD302 MAP1LC3A TSPAN7 TMEM150B FASLG CYP4F22 CDC42EP1 CAMP IRAG1 CRYM PAX5 CD109 KIR2DL3 NLRC4 TMEM272 COL9A3 NRG1 ZDHHC18 FFAR3 ST14 DOK7 ME1 PCYT1B TRIB1 C10orf105 OR2I1 ZBTB32 TPM2 SLC12A3 PLXNA4 LIX1 KLHL13 COL4A4 BEND5 ACSL6 IGSF6 SERINC2 KLRC4-KLRK1 ZNF366 PRR15 MAF TAFA1 TPSB2 SLC24A3 GLT1D1 GCSAML MPPED2 SIGLEC6 GUCY2D AIFM3 KCNJ15 TLR5 MRAS GUCY1A1 PALLD PARM1 TNNI2 SLC11A1 ACY3 SIRPG EDAR CIB2 MFSD2B ANKRD53 HTR3A CUX2 ROBO4 ADAMTSL4 FPR1 UPK3A ALPL BAALC PAPLN CLEC4D H2AC19 HCAR2 CDC42EP2 ADAP2 ZNF467 CXCL1 CLIC2 SPOCK3 LTBR ZNF385D CDK15 EPX CLCN4 FREM1 MMP11 TM6SF1 IGFBP7 TGM3 PGLYRP1 BANK1 ITGA9 SDC2 VIPR2 ADM TCN2 MS4A7 TCF7 GRB10 SMCO4 PTCRA PPP1R14A TNFAIP6 TRIM64 CCR8 EPGN TYMP CA4 EBF1 LDLRAD3 CA8 MINDY1 CCSER1 SLC7A5 CXCL16 PFKFB2 IGF1 CLEC1B ROR2 SLC46A2 MME MEFV CLDN10 TMEM63C LYPD2 HLA-DOB NEURL1 STK32B COL13A1 CRISPLD2 TRPM6 CNRIP1 CEACAM4 HAVCR1 HK3 TLR9 CSNK1A1L LRRC36 PTGDS ENPP3 SERPINE2 STAB1 NLRP12 CACNA1D SCART1 ID1 ZNF683 DAPK1 CD1E NRCAM PVR CD40 B3GALNT1 FGL2 THEMIS PTGER3 TGFA PPM1J KCNK17 NUDT11 PGAP4 P2RY14 LUM TEC FCRL1 MYBL2 ADAM12 MMP17 NAP1L3 PLTP CLEC5A TLR4 ELOVL4 IRAK3 WASF1 TCL1B MYCT1 DSG2 EGR1 LMTK1 MEST EGFL7 SECTM1 CAMK4 SLPI WLS PHEX ME3 H3C4 HP BLNK TMEM176B CDH23 NLRP7 FLT4 EPB41L3 LRRC4 CA6 SPINT1 CASP5 LDB2 FSTL1 TPST1 ST6GAL2 PLEKHA7 SLC27A2 SIGLEC7 CTNNA2 PDE6G LILRA5 CD207 CFAP119 DOK3 CD300E TMEM176A FCRL5 SCARA5 XCL2 FOLR2 SYTL4 CEBPD HECW2 FCAR NID1 RAB44 EPHA2 NFE2 FLT3 PLS3 PRSS57 CA1 SLC7A7 CACNB2 HACD1 PRSS3 ALS2CL ABCC3 PLEKHG1 CABLES1 STEAP4 PID1
